Paper: PMC11402164
Gene lists read by software from the paper's tables and supplementary files (Rummagene). Names were converted to human gene symbols, whatever the organism studied; row order is not kept.

Column: mmc1.docx-1-Name_human
Genes (23): NFE2L2, GCLM, ACACB, SLC40A1, GSS, SLC7A11, CHAC1, STEAP3, SLC3A2, FTH1, GCLC, STIM1, GPX4, ALOX15, PTGS2, LPCAT3, ACACA, ACSL4, FTL, ABCC3, ABCC4, TFRC, AIFM2
